Paper: PMC5626827
Gene lists read by software from the paper's tables and supplementary files (Rummagene). Names were converted to human gene symbols, whatever the organism studied; row order is not kept.

Column: fimmu-08-01196.nxml--Gene
Caption: RT-PCR was used to quantify the expression of CD**2**  Primers for real-time polymerase chain reaction (RT-PCR) used in this studyGAPDHβ-actinCD206CCR7VEGFBMP2RUNX2PPARγ
Genes (6): BMP2, CCR7, GAPDH, MRC1, RUNX2, VEGFA
